Paper: PMC6482959
Source: Rummagene, which extracts columns of genes from supplementary tables. Genes are given as human symbols even where the study used another organism, and not in the table's order.

Column: v1.xml-Table_7-Gene; v1.xml-Table_8-Gene
Genes (10): AKR1C1 F8 LCN10 LCN6 SERPINA3 SERPINA5 SPARCL1 STAC2 STEAP4 VSIG4
